Paper: PMC10313703
Gene lists read by software from the paper's tables and supplementary files (Rummagene). Names were converted to human gene symbols, whatever the organism studied; row order is not kept.

Column: 41467_2023_39593_MOESM5_ESM.xlsx-Module_Scores-MODULE_SCORES; 41467_2023_39593_MOESM9_ESM.xlsx-Figure_4g-PARDS_epi_top_10_used_for_ROC_curve_-_top_10_with_p_val_adj_0_05_by_avg_log_2_FC
Caption: We identified significantly increased ISG module**2**  Supplementary Data 2
Genes (9): CFAP276 DYNLL1 GPX4 GSTP1 PPDPF PRDX5 RPS4X SCGB3A1 SERF2

Column: 41467_2023_39593_MOESM5_ESM.xlsx-Module_Scores-Unnamed_1
Caption: We identified significantly increased ISG module**2**  Supplementary Data 2
Genes (8): CCL3L1 CCL4 CCL4L2 IFI6 IFITM3 IL1B ISG15 TIMP1

Column: 41467_2023_39593_MOESM5_ESM.xlsx-Module_Scores-Unnamed_2; 41467_2023_39593_MOESM9_ESM.xlsx-Figure_5d-Cluster_11_module_top_20_by_avg_log_2_FC
Caption: We identified significantly increased ISG module**2**  Supplementary Data 2
Genes (20): AREG CCL20 CCL3 CCL4 CCL4L2 CD74 CST3 CXCL2 CXCL3 EREG GPR183 HLA-DPB1 HLA-DQB1 HLA-DRB1 IER3 IL1B OLR1 PABPC1 THBS1 TNFAIP3

Column: 41467_2023_39593_MOESM5_ESM.xlsx-Module_Scores-Unnamed_3; 41467_2023_39593_MOESM9_ESM.xlsx-Supplementary_Figure_3e-Neutrophil-_like_Module_Gene_List_Cluster_1
Caption: We identified significantly increased ISG module**2**  Supplementary Data 2
Genes (7): ALOX5AP ANP32A CD177 IFITM2 IL1R2 NAMPT S100P

Column: 41467_2023_39593_MOESM5_ESM.xlsx-Module_Scores-Unnamed_4; 41467_2023_39593_MOESM9_ESM.xlsx-Supplementary_Figure_3e-Inflammatory_Monocyte_Module_Clusters_2_3_10
Caption: We identified significantly increased ISG module**2**  Supplementary Data 2
Genes (19): ATP5MJ CD55 CSTA CTSS FCN1 FOLR3 FOS GCA LST1 LYZ MNDA RETN S100A12 S100A4 S100A8 S100A9 TNFAIP3 TSPO VCAN

Column: 41467_2023_39593_MOESM5_ESM.xlsx-Module_Scores-Unnamed_5; 41467_2023_39593_MOESM9_ESM.xlsx-Figure_6d-RSVposP_Aged_Neutrophil
Caption: We identified significantly increased ISG module**2**  Supplementary Data 2
Genes (7): CSTB CTSD HLA-C ORM1 PI3 SLPI TNFAIP2

Column: 41467_2023_39593_MOESM9_ESM.xlsx-Figure_4g-Differential_Gene_Expression_PARDS_Epi_Markers_p-values_calculated_using_Wilcoxon_Rank_Sum_Test_with_Adjustment_Using_Bonferroni_Correction
Genes (111): AGR2 AQP3 ATP5IF1 ATP5ME CAPS CCDC78 CD24 CFAP144 CFAP276 CIMIP1 COX6A1 CRIP1 DYNLL1 DYNLRB2 DYNLT1 EEF1G ELOB FGFBP1 FXYD3 GPX4 GSTP1 H1-2 H2AJ HSBP1 HSPB1 KRT13 KRT17 KRT18 KRT7 KRT8 MIF MORN2 MSMB MT-CO2 MT-CO3 MT-CYB MT-ND3 NDUFA13 NDUFS5 PIERCE1 PLCG2 POLR2I PPDPF PRDX5 PSENEN RPL10 RPL10A RPL11 RPL13 RPL13A RPL15 RPL17 RPL18 RPL18A RPL19 RPL21 RPL23A RPL26 RPL27A RPL29 RPL3 RPL31 RPL32 RPL34 RPL35A RPL36A RPL36AL RPL41 RPL6 RPL7 RPL8 RPLP1 RPS13 RPS14 RPS15 RPS16 RPS18 RPS20 RPS24 RPS25 RPS27 RPS27A RPS28 RPS3 RPS3A RPS4X RPS5 RPS6 RPS8 RSPH1 S100A11 S100A2 S100P SAA2 SCGB1A1 SCGB3A1 SERF2 SERPINB3 SLPI SMIM22 SOD1 SPMIP6 SPRR2A SPRR2D SPRR3 TFF3 TMEM190 TPPP3 TSPAN1 TSTD1 TUBB4B

Column: 41467_2023_39593_MOESM9_ESM.xlsx-Figure_4g-LRTI_without_PARDS_epi_top_10_used_for_ROC_curve_-_top_10_with_p_val_adj_0_05_by_avg_log_2_FC
Genes (10): CCL3 CCL3L1 CCL4 CCL4L1 CXCL8 IFI6 IFITM3 IL1B ISG15 TIMP1

Column: 41467_2023_39593_MOESM9_ESM.xlsx-Figure_5d-Differential_Gene_Expression_PARDS_Epi_Markers_p-values_calculated_using_Wilcoxon_Rank_Sum_Test_with_Adjustment_Using_Bonferroni_Correction
Genes (233): ABL2 AIF1 ANXA1 ANXA2 APOBEC3A AREG ATP5MC2 BCL2A1 BIRC3 BRI3 BTG1 C1QA C1QB C1QC C5AR1 CCL2 CCL20 CCL3 CCL3L1 CCL4 CCL4L2 CCRL2 CD163 CD63 CD74 CD83 CLEC4E COMMD6 COX7C COXFA4L3 CPVL CRIP1 CST3 CSTB CTSD CTSL CXCL2 CXCL3 CXCL8 CYSTM1 DDX21 DUSP2 EEF1A1 EEF1B2 EEF1D EEF1G EFHD2 EMP3 EREG FAU FCGRT FOS FTL G0S2 GADD45B GAPDH GLUL GPR183 GSTO1 H3-3B HCLS1 HLA-DMA HLA-DPA1 HLA-DPB1 HLA-DQA1 HLA-DQB1 HLA-DRA HLA-DRB1 HNRNPA1 HSPA1A HSPB1 ICAM1 IER3 IFI30 IFITM3 IL10 IL1A IL1B IL1RN IL23A IL7R ISG15 ITM2B KLF6 LGALS1 LGALS3 LILRA5 LITAF MAFB MCEMP1 MNDA MS4A6A MS4A7 MT-CO3 MT2A MYL6 NACA NFKB1 NFKBIA NLRP3 NME2 NOP10 NPC2 NR4A1 NR4A3 OLR1 PABPC1 PABPC4 PIM3 PLAC8 PLAUR PLEK PNRC1 PPIA PPP1R15A PRDM1 PTGS2 PTMA PTX3 RACK1 RETN RGS1 RNASE6 RPL10 RPL10A RPL11 RPL12 RPL13 RPL13A RPL14 RPL15 RPL17 RPL18 RPL18A RPL19 RPL21 RPL22 RPL23 RPL23A RPL24 RPL26 RPL27 RPL27A RPL28 RPL29 RPL3 RPL30 RPL31 RPL32 RPL34 RPL35 RPL35A RPL36 RPL36A RPL37 RPL37A RPL38 RPL4 RPL41 RPL5 RPL6 RPL7 RPL7A RPL9 RPLP0 RPLP1 RPLP2 RPS10 RPS11 RPS12 RPS13 RPS14 RPS15 RPS15A RPS16 RPS17 RPS18 RPS19 RPS2 RPS20 RPS21 RPS23 RPS24 RPS25 RPS26 RPS27 RPS27A RPS28 RPS29 RPS3 RPS3A RPS4X RPS5 RPS6 RPS7 RPS8 RPSA S100A10 S100A12 S100A6 S100A8 S100A9 S100P SAMSN1 SELENOK SELL SH3BGRL3 SLC25A6 SLC2A3 SPP1 STXBP2 TFRC THBS1 TIMP1 TNF TNFAIP2 TNFAIP3 TNFAIP6 TNFAIP8 TNIP3 TOMM7 TPT1 TSPO TXN TYMP UBA52 VAMP8 VCAN VIM VSIG4 WTAP YBX3 ZFP36
